Paper: PMC13128885
Source: Rummagene, which extracts columns of genes from supplementary tables. Genes are given as human symbols even where the study used another organism, and not in the table's order.

Column: 41467_2026_70452_MOESM6_ESM.xlsx-Sig_down_si_1-Gene_names
Genes (566): ZNF830, PRCC, MIB2, CEP89, SKP1, NME1, LMNB1, GYS1, MDC1, NMD3, RREB1, CTPS1, RABL6, EI24, GOLGA4, CDC42EP4, FOXK2, PTOV1, DEK, PLEC, SLC38A1, SCAF11, WDR62, KDM3B, DCAF8, LASP1, ZFYVE16, HMGCR, EHMT2, DENND4C, HIVEP1, FAM219B, HPS5, PPIG, NPM1, H1-3, SMARCA4, PHACTR4, MSH6, EXOC4, CENPA, SUB1, CSNK1D, STAU1, PDAP1, PPP2R5D, TCEAL4, TRIP12, USP36, UBR5, EIF5, FRYL, ESF1, ALDOA, HUWE1, GCFC2, SP100, PTBP3, ZNF280C, PTBP1, ZNF777, PDS5B, SF3B1, BCL9, CRTC3, ELAVL1, TBCB, BICRA, HNRNPM, MYOF, PAN2, RPL28, PFAS, TMEM87A, HNRNPA3, CAD, TPI1, SYNRG, U2SURP, PNISR, IWS1, SRFBP1, CLCN7, CD2BP2, GTF2I, ACIN1, SRSF1, ARFIP1, TOP2B, UBTF, CEP128, CLIP1, DDX20, TMSB4X, GOLPH3, DLG5, PPIL1, MCM3, PTPN12, NONO, OXSR1, RAF1, CHMP2A, BRD9, LARP1, MAP4, RASAL2, PHF2, KAT6A, PGRMC2, WBP4, TNIP1, RBM14, EPB41L2, CTTN, ZC3HC1, ZBTB21, RBMX2, FLNB, BIN1, UTP3, PCDH1, DBNL, SAR1A, ABCF1, HNRNPH1, SON, ZC3H18, ARAF, SNX16, DDX23, PRKAR2A, RSRC2, FXR2, HDGFL2, ZC3H13, RTN4, NOM1, PHKA2, TSLIG2, ENO1, NASP, NLK, TBC1D10A, TMEM237, FLNA, CCNH, GTPBP4, AHNAK, UCKL1, EIF5B, OSBPL3, TCOF1, DDX50, POLR2A, ATN1, TRIP10, DNMT1, HSPA9, TNRC6C, RETREG2, TTC28, BMP2K, RAD51AP1, ABI2, TRA2A, PABPC4, PRPF38B, C1orf226, RCC1, TLN1, YTHDC2, TCF20, UIMC1, CHD1, AKAP1, SPTAN1, USP47, CAPRIN2, SRRM1, HDAC2, ERCC6L2, TPD52, PCNP, VASP, C19orf33, CD44, TSC2, SF3B2, DCP1A, PHLDB2, HSF1, HTT, PRPF38A, NT5C3A, MARK3, SNAPC4, SRSF5, HMGXB4, EIF2S2, CBX3, MEF2D, ANK3, PPHLN1, RBM23, LEO1, NFATC2IP, MACROH2A1, CTDSPL2, CCNL1, TIAM1, DOCK11, MINK1, PCF11, HJURP, TPR, RBM10, HAX1, IMMT, DCP1B, EDC3, CDKN1B, EEF2, VPS50, ABI1, RBM15, TP53BP1, GAPVD1, NOP56, GPATCH8, CHD8, KIF1A, SNRNP200, SNX2, BUD13, DBF4, PELO, KIAA1143, LMBRD1, DENND1A, DDX42, SRSF9, RB1CC1, GON4L, PKP3, TBC1D10B, OTUD7B, AKAP11, CHD4, DDX24, RFX7, CDK13, CERS2, BPTF, PIEZO1, RELCH, INF2, NUMA1, BOP1, CDK17, SRGAP1, NUP35, BMS1, CHAF1A, SF1, FNIP1, SRSF2, RBM12B, SPECC1L, ZBTB7A, SPTBN1, HSP90B1, SCRIB, OGA, RECQL, OGFR, ORC1, MPRIP, CCDC82, TKT, LBR, NOC2L, SLC39A7, VPS26B, NOLC1, ZNF121, ZNF638, RAB11FIP5, PPP1R7, PHF3, KAT7, OCIAD1, PML, ARHGAP12, SLTM, SPEN, SLC4A1AP, EIF4B, CLTA, MFAP1, CIT, WDR4, ELAC2, BCLAF3, PDCD4, SRRM2, ARID3A, CUL4A, OTUD4, HSP90AA1, ALKBH5, U2AF2, RSL1D1, GBF1, CTTNBP2NL, FAM174C, DCTN1, CCDC97, GATAD2A, NCBP1, MARF1, ARHGAP35, FBXO6, GNL1, TAGLN2, RAB11FIP1, RNF213, RBM39, SGTA, JPT1, DNAJB6, PRDM2, SSRP1, ZNF687, BAD, AP3B1, PEX3, LARP7, PSMA1, ARFGEF2, ILRUN, ORC6, RPTOR, SMARCAD1, SCNM1, METTL16, UBXN7, EIF4EBP1, FNBP4, RIN1, NHERF1, ZC3H11A, CIC, KLC2, AARS1, TAF2, CAST, ZSCAN29, PATL1, NDRG3, NOP2, SLC9A1, CHAF1B, FKBP5, ZNF609, NSUN5, EOMES, DDX46, MSANTD3, PUM1, RNF169, CHAMP1, PHRF1, DYRK1A, CDK11A, TP53I11, SCAF1, PI4KB, SNIP1, RTF1, SIRT6, PLCB3, NUP93, PPFIA1, AHCTF1, CLK1, LAMTOR1, RPL14, RBBP6, CHEK2, ARHGAP5, RALY, CACTIN, PRP4K, HSPB1, MICAL3, UBE2O, YRDC, KRT18, MTOR, RPL29, PNPT1, CAP1, SRSF11, CDR2L, HECTD1, CABIN1, GIGYF1, GIGYF2, CPSF1, RIF1, MPHOSPH10, MPHOSPH6, DUS2, CTR9, CHD2, RANBP3, SUPT16H, PPM1G, AAK1, PRKDC, APOOL, HEXIM2, FAM219A, SPAG9, EPHA4, THOC2, HMGN1, CDK12, VRK1, SRSF4, THRAP3, HSPH1, NOL4L, TRA2B, SZRD1, CNOT12, RPS3A, REXO1, PHF8, FBRS, ZMYND11, OSBPL8, HDGF, SLC4A7, TRAFD1, BCLAF1, VGF, AKT1S1, FXR1, NUFIP2, MED1, RPS6KA4, GIT1, HDAC1, PCM1, CEP170, PJA1, TCEA1, DOCK7, CHERP, CLASRP, SLC20A2, SET, STXBP5, TACC3, BRWD3, DIS3L2, PA2G4, TTC7B, DOCK6, DFFA, AKAP17A, ARHGEF2, USP32, ZFC3H1, TAF9, FAM53C, MAP1S, ERRFI1, NUCLEOLIN, LMNA, PABPN1, USP42, MCMBP, REPS1, TOP2A, AP3D1, IRF2BPL, VIM, CAMSAP1, ZEB1, FYCO1, EDC4, TRIM33, PRPF4, HMGA1, SRSF7, PSIP1, RAPGEF1, NF2, IMP3, SMARCA1, HMGN4, SNX17, AP1M1, PRPF40A, MAGED2, MFF, MKI67, OSBPL11, EPS8L2, BCKDHA, XAB2, ARHGEF11, PLEKHA1, NUP214, MLF2, TIMM21, RRP9, UBE2J1, MDH1, AATF, USO1, VIPAS39, SEC62, C9orf78, ATXN2, RBM27, DLGAP5, WDR20, ATRX, PIP5K1A, GLYR1, PRKD2, PABIR1, CAMSAP2, STRADA, KEAP1, TOMM34, CRTC2, NEK3, EIF4G1, MED19, MAP7D1, SEC16A, NF1, EIF4G3, UTP18, CDK16, SRCAP, ALDH1A1, PTPN2, DDA1, INTS1, HNRNPK, EIF4ENIF1, PCYT1A, SFSWAP, MYBBP1A, LAS1L, IBTK, CANX, WDCP, HSP90AB1, USF2

Column: 41467_2026_70452_MOESM6_ESM.xlsx-Sig_up_si_2-Gene_names
Genes (311): NSD1, EHBP1, ASH1L, PLCB3, SHROOM3, KLF13, AHNAK, NCOR1, ARHGAP29, NFIA, ZFP3, SFMBT1, NAA15, TMEM184B, BAP1, CNTLN, CACNG4, ZNF148, MLPH, PLEKHA8, BCL9, HDGF, HDAC5, ACIN1, MIIP, ZNF608, MDC1, RPL26, PSMD4, TNRC18, LARP7, ZNF646, RIOK1, PHF14, GON4L, MISP, IRS1, RBBP6, NEK1, PKP4, ZEB1, ITGB4, POLA2, CLIP1, HECW1, KMT2E, SRRM1, TAF1D, SF3B1, SPTBN1, CENPC, RBM25, KMT2B, PRPF40A, SUMO1, STIM1, AFDN, RAB15, DLG1, BCORL1, TOR1AIP1, PSEN2, PALM, DNTTIP2, RPGR, DNAJC2, NF2, PBRM1, SSH2, RICTOR, PLIN3, HIRIP3, CDC42EP1, MYO18A, LEO1, SPATS2L, DOCK7, ZNF184, AGFG1, ZNF318, ZNF687, ZC3H13, REEP2, CNNM3, ZNF362, SLC9A6, RSF1, PRDM2, TMEM238, ERCC6, DSP, TCEAL4, PPP1R12C, STIM2, MIER3, PHF1, MAP1A, SRRM2, MATR3, PDZD8, FNBP4, GPATCH2L, LMTK2, AFF1, KIF4A, IFNAR1, ZNF609, CDC5L, FKBP15, KMT2A, IRF2BP2, AAK1, MKI67, NECTIN3, NFIC, TASOR, CHAMP1, TLN1, ARHGAP12, BOD1L1, AKAP13, HS1BP3, ARHGAP5, AMOTL1, SYNM, ZFC3H1, RACGAP1, TJP3, ZNF768, MAD2L1, CHMP2B, EEF2, EIF2S2, CTTN, CCDC86, MTA3, CELSR1, PPP4R3A, SLC4A7, CDCA7L, CBX3, TACC2, TGOLN2, RAD21, EIF4EBP1, ANTXR1, ZC3HC1, TMPO, CALD1, ZMYND8, EDC4, CCNY, FIP1L1, DDX41, SOS1, TCOF1, RBMX, EHMT2, NSUN4, NDE1, ACACA, ZBTB38, CHD9, TRERF1, ADNP, SRSF7, PLEKHN1, SMO, TGIF1, SCRIB, BAZ2A, KIF23, TBC1D15, FGD6, PCDH1, OSR1, ITPRID2, BUD13, ZNF397, HTATSF1, CCDC136, AKAP12, PLEKHA4, HMGN4, NUP133, INO80, POLDIP2, PSIP1, AHNAK2, BCL9L, FBRS, POLR2A, MRGBP, PRRC2C, HNRNPC, ERRFI1, ASXL2, SETD2, SLX4, UBN1, SRCAP, FEZ2, STAT5B, SIDT2, ACO2, PHF3, ANKRD26, MICALL1, FCHO2, CTNND1, LARP6, CSRP1, EPN2, PKN2, ZDHHC5, PSD3, AHCTF1, PXN, ZNF592, LMNA, SF3B2, POLR3C, PHACTR4, TICRR, NMD3, SIRT1, MED14, IL1RAP, CAVIN2, ZNF629, IQGAP2, SPG11, SH3BP5L, ZC3H4, PCDHGC3, FAM169A, ADCY3, ITGB1BP1, SETD5, PALM3, SLC45A1, SUPT6H, FAM177A1, SETD1A, ZKSCAN1, IBTK, JMJD1C, ARHGEF17, DCAF8, TOP2B, WNK2, SLC5A3, SPTBN4, SON, TMEM209, SPEN, APP, NCOA5, ARVCF, MPRIP, ITSN2, RALGPS2, TBC1D5, EEF2K, PIK3C2A, NCOA3, ERBB2, HNRNPH3, HEXIM2, FAM171A1, SSBP3, NFIX, NHSL1, ADAM9, PPRC1, RBM27, LTV1, ABLIM1, SCLT1, ZNF445, PHF23, RXYLT1, MED1, TP53BP1, SLCO4A1, RNF13, FNDC3B, CTNNB1, FOXK1, MCM2, BRIP1, VRK3, RNF19B, TIMELESS, LSM14A, LMO7, PPP2R5A, SLC35A5, IQSEC1, PODXL, PHF6, TPX2, RBM15B, JUP, NCAPG, NIPBL, EPB41L1, MAP4, MGA, RBL2, CCDC18

Column: 41467_2026_70452_MOESM6_ESM.xlsx-Sig_down_si_2-Gene_names
Genes (706): PPHLN1, RPL21, NRBP1, SCAF11, ASPSCR1, DBF4, PDS5B, TAF2, RB1CC1, OSBPL3, ARHGAP35, PHF14, PLCB3, CHAF1A, MAST2, KDM3B, PPIG, SMARCAD1, CDYL, PRPSAP2, CTR9, UBTF, REXO4, E2F8, OTUD5, IRF2BP2, SPRY4, SFSWAP, PCF11, NUP98, F11R, MCF2L, WDR20, RANBP10, PTPN2, STXBP5, PEX14, DDX42, DCTN1, SRFBP1, RRP36, SNRNP200, SAFB, MCPH1, PRRC2B, CTTN, RREB1, CHCHD6, TTC28, POLR2A, NISCH, DNAJB6, ZNF362, ZMYND8, PHF20, SLC20A1, VIM, CCNH, RUNDC1, PDAP1, CLTC, MED24, HDGFL2, MACROH2A1, ARFGEF2, TOP2A, HECTD1, DBR1, CIC, PRDM8, H1-4, PRPF38B, PALB2, TBC1D10A, DGKK, VPS13C, NQO1, RAD51AP1, HELZ2, ESF1, MYOF, UBR4, ANAPC1, SPAG9, HNRNPD, MIS18BP1, U2AF2, SLC3A2, MED19, KRI1, WDR4, NSD3, GAS2L3, STBD1, THOC2, SLTM, ARHGAP17, TAOK2, MED1, EIF4G3, LASP1, NOP58, STRIP1, CTPS1, PCM1, PPP4R2, METTL14, SRGAP1, EEF1D, SON, ARID4B, ERBB2, CNOT12, CTDSPL2, MED13, NPM1, SLC9A1, MARVELD2, CAD, CEP350, CENPF, DDX24, AMMECR1L, FOSL2, ABCC4, MCRIP1, NSMCE4A, KIF4A, SFMBT1, RRP1B, HSPH1, FAM169A, HEATR5B, PSMD2, AUP1, BRIP1, RBBP5, VPS26B, PIEZO1, GON4L, THUMPD1, IMMT, HIC1, UBE2J1, TRIM28, PML, HMGA1, LBR, LARP7, EIF4EBP1, FOSL1, CD2BP2, RSL1D1, LMNB1, CXXC1, BRCA1, UTP3, PIP4P1, SRSF9, GPATCH2, WDR62, PRP4K, HJURP, HMCES, EEF2, TRRAP, SHC1, CDK13, PLEKHA1, SUPT16H, RBL2, RETREG3, HIVEP1, RAB11FIP1, SLC20A2, NF2, EPN1, ATAD2, MACF1, OTUD3, BRD1, UBN2, ANKRD11, KAT7, CEP170B, FAM219A, RAD50, DBN1, RELB, SLC35G2, KDM1B, CD44, TSLIG2, MTM1, CHD1, PRPF38A, ARID2, ZBTB21, RNF169, TRA2B, INCENP, SH3BP4, HNRNPA1, UIMC1, PRKCD, GYS1, VPS13D, LIMA1, TLN1, TPRN, TIMM21, OSBPL8, HTT, DOCK6, JAG2, STX4, USP34, CDC42EP4, ZC3H18, XRN2, VAPA, CLSPN, MCM3AP, TRAF4, NF1, PNPT1, PRR11, USP42, CAMSAP2, SMARCA5, BCL2L13, USP32, CDK12, PTPN1, RBBP6, AGO2, GAPVD1, ZMYND11, RNF11, ALKBH5, TAF7, ATXN2L, PRPF40A, RCC1, ATP13A3, MICAL3, GTSE1, GATAD2A, SEC62, TJP1, SZRD1, CLCC1, FASN, NKTR, AFF4, PTBP1, LMNA, SGO2, TSC22D4, SIRT6, RELCH, WFS1, MPHOSPH10, MTCL1, PLEKHH3, JPT1, MPHOSPH6, CWC22, PLEKHG3, IRAK1, PNN, ZNF512B, VPS50, KMT2B, LIG1, USP39, RANBP2, NIPBL, DNTTIP2, PRKD2, GBF1, XRCC4, HSPB1, CCNL2, LRWD1, DIS3L2, STMN1, SCAF1, LSM14A, ELK1, UFD1, DDX50, CHD4, RRM2, TEX2, ABCF1, DIDO1, KNL1, SENP2, ZFP36, PRMT3, YRDC, PBK, KAT6A, BAZ1A, INTS10, RETREG2, PBXIP1, AGPS, NUP188, ILRUN, SACK1G, CBX3, SPTAN1, H1-5, PHACTR4, CALU, ADNP, CLK4, GOLGB1, KIF18B, HIRA, DOCK11, SRCAP, RAB34, GIGYF1, PRKDC, HMGCR, KIF11, ZNF106, DHX9, SPEN, PI4KB, PRKAR2A, CBX4, ZC3H11A, CLASP1, HDAC1, SF3B2, PHKA2, FANCA, STAT1, RAD23B, PLEC, SRRT, RFX1, DST, SRSF2, ARK2N, HDGF, LUC7L3, SYNE2, NPAT, FBXO6, CAPRIN2, NUP42, NECTIN2, PLEKHG5, RSRC2, MCM3, RO60, MIDEAS, SRRM1, U2AF1, SRGAP2, ERICH1, LMNB2, INTS1, ARHGEF1, IRF2BPL, SSRP1, KIDINS220, RB1, RPL12, ARHGEF16, SNRNP70, ARHGEF2, CDCA5, PWWP2B, CLK1, SMCR8, SLC38A1, TOP2B, DHCR7, C1orf226, MPZL1, CDC42EP3, PHIP, CHTOP, ZNF280C, FLNA, CASP8AP2, GIGYF2, RSF1, ORC6, SAMD4B, C9orf40, CEP170, PHF2, ATRX, POM121, NCBP1, MAP1S, NOLC1, PTPN14, SUGP2, STRADA, ATRIP, ERRFI1, ALDH1A1, PBRM1, CDKN2AIP, FANCD2, HNRNPA3, PLEKHF1, ZNF513, PRPF4, PNISR, STUB1, PFAS, WBP4, EOMES, DAXX, ARID3A, CLASRP, AMFR, LRBA, TAF4, NOP2, ALDOA, RPS2, PDLIM4, CENPO, NUP205, PALLD, TNRC6A, SNIP1, HSPBP1, ERCC6L2, CIT, BCLAF1, HDAC2, AHCTF1, DENND4C, MAP2K2, ZNF609, SUB1, RIC1, TMF1, COIL, FLNB, TNS3, SNTB2, SGTA, MORC2, PPP4R3B, PIK3C3, FOXM1, SLBP, SETD1A, VASP, BAZ1B, PHF3, ZNF280D, MEPCE, CHAMP1, NBEAL2, FBXO28, BRD2, RBM39, CUL4A, SMARCC1, USP36, CENPC, NUCLEOLIN, MATR3, VGF, BLTP1, DYNC1LI1, DNAJB14, GTF2I, DLG5, CDK17, RBM7, PSMD1, RBM17, ZFC3H1, DDX20, ZNF687, XRCC1, ANLN, MTDH, KDM2B, RBM28, BRWD1, GRAMD2B, CERS2, HTATSF1, USO1, IRS2, CUL4B, EIF4G1, RPAP1, IWS1, EXO1, TOPBP1, SRPK2, GOLGA3, TAF9, CKAP5, MACO1, JADE3, RBM14, REPS1, RAB11FIP5, CHD8, ARHGEF11, HSD17B4, GLYR1, SRSF11, SRRM2, HP1BP3, KHSRP, ZNF326, AP3D1, NUP214, NOL8, CLTA, BOP1, ZC3H13, SUV39H1, TCEA1, UBE2O, FAM76B, TRIP11, PER1, BMP2K, ILF3, NOP56, SYNRG, UTP14A, BNIP3L, HACD3, APC, JUNB, HMGXB4, SGO1, RPLP2, RFX7, LIN54, BRD9, CDC16, EI24, SLC4A2, UBR2, DHX16, PHLDB2, NAP1L4, MPRIP, KIAA1671, CCNL1, TP53BP1, FOXK2, PTBP3, SP100, CETN2, RRAS2, METTL16, MKI67, NIBAN2, ZYX, DEK, CCDC82, SLC12A7, HIC2, NES, NUP35, SRSF4, MIB2, LEO1, GTF3C2, PHRF1, EIF4B, ZMYM2, NUP133, RAB11FIP4, DGCR8, RALY, BUB3, RBM15B, BRPF3, CHAF1B, EIF5B, THOC5, MCMBP, KCNH2, SCAMP3, SLC4A1AP, SCAF4, C19orf47, DDX10, MBD3, ARL6IP6, HRH1, MORC3, DONSON, NUP153, MSANTD3, SKA2, PAXX, ADAR, HNRNPK, EGFR, BUD13, PRCC, TCOF1, KLC2, DCAF6, NUFIP2, EIF4ENIF1, WDHD1, RPL28, TRA2A, ACBD5, OCIAD1, ZZZ3, SLMAP, TP53I11, INF2, TNIP1, OSBPL11, RBMX2, CLDN11, RBM15, NAB2, ZBTB7A, PPP1R10, HCFC1, THRAP3, NUP88, MYO5A, SUMO1, RIF1, TRIP12, SCML2, GOLGA4, SLC12A4, FNBP4, NHERF1, SPICE1, UBAP1, RBL1, MAPK1, KHNYN, PHLDA2, PPP2R5D, YBX3, LARP4B, POLR1G, S100A11, FMNL2, SUDS3, PSIP1, OIP5, ZC3HC1, MAVS, ACIN1, SLC4A7, RAF1, EPS8L2, MEF2D, RBM10, TMSB4X, DCP1B, CLN3, TACC3, CLCN7, NOS1AP, BICRA, TMEM259, UBR5, NOC2L, RRP9, TRIM33, EPHA2, PELO, RBM12B, KRTCAP2, AHNAK, ZNF638, POLR1F, ARHGEF7, GTF3C1, RBM23, NAA15, FBRS, LARP1, MSH6, ORAI1, SETX, COPB2, LAS1L, UTP18, WDR11, TTC7B, DYNC1I2

Column: 41467_2026_70452_MOESM6_ESM.xlsx-PLK1_interactors-PLK1_interactors
Genes (475): SACS, OIP5, PHC2, TOPBP1, RNF2, C1orf226, DNAAF5, CUL4A, PTPN1, LMO4, RABAC1, RECQL5, ARHGAP5, PRRC1, RRM2B, ACLY, CUL3, DCTN1, RBBP8, GRB7, MCM4, BICD2, CEP135, SKA3, DAB2IP, SGO1, TNFSF11, TARBP2, KIF24, KCNE3, TUBA1A, ANKRD44, TRIM25, VCP, BCR, SNCB, RICTOR, DNAJB9, BCL2L1, DCAF7, PRKN, DSC1, CDC20B, MAPKAPK2, ZC3HC1, PON1, RGCC, COPS5, DNHD1, PITPNM1, CHD1L, BABAM1, BNIP2, WEE1, WAPL, SLX4, IFTAP, ANKRD28, CDC27, EED, FARP2, MIER2, AKAP1, PAK5, BICD1, CENPQ, USP16, VRK2, RELA, GAPVD1, CLU, EPB41L4A, TP53BP2, ACTL6B, NCAPD3, RSF1, AFG2A, MST1R, ANAPC2, FABP3, WDCP, TRIM33, RPP25L, TP53I3, FARP1, CUL7, DYNC2I1, MPP2, LAMTOR1, HDAC6, CDC20, PSMB5, OFD1, LDLR, RBM25, TBK1, RAB1A, SRI, LRRK2, C11orf52, FOXM1, C6orf136, MRE11, STK26, PRKAR1A, CLSPN, MTMR14, TP73, YWHAG, ANAPC1, TIMELESS, CDC6, ERCC4, MAP3K2, RRM2, CDCA5, CCNB1, MAP1B, GLB1, NCAPG2, TRIM28, ERCC1, PARP10, MAPKAP1, CXADR, IVNS1ABP, SUGT1, GATA4, GPRASP2, HMCES, ECT2, PTPN14, EGLN3, AKT1, ORC3, PSME3, RACGAP1, NUDC, FAM131B, FBXW7, IDH1, GOLGA2, PSMB1, MCM3, CSNK2B, PPP2R1A, PSMA3, PSMB6, PRC1, GTF3C4, MAPK6, KIF23, FBXL5, KIF1A, PARD3, NTRK1, USP11, PCM1, LATS1, PSMA6, USP37, GFAP, ERCC6L, FAM53C, MAVS, CTBP1, NFATC2, NIN, MTMR4, RPL3, DNM2, IKBKG, TIPARP, PIN1, CEP55, TNS2, SRPX, NCAPH2, MED4, TSC2, FZR1, PLK1, PTEN, MCM7, PPP2R5D, ANGPT1, KAT8, STUB1, SPAG5, DVL3, AFG2B, HNRNPU, SNX27, RANBP2, GTF3C1, COIL, DCAF11, SLC25A46, DVL2, APEX1, HSF1, GTF3C2, BSND, PTPRD, EMD, RHOB, SMC3, DSG1, NEK7, DDX17, CCDC6, RAD51, STXBP4, ATP5F1A, PSRC1, KLHL9, RIT1, MECP2, RANGAP1, CEP97, TP53, MED1, TRAK1, UBQLN2, CDC5L, CEP43, BIRC6, NINL, PPIL2, GLS, APC, SIMC1, TRIM8, CUL2, LCA5, MIB1, LTBR, AHCYL1, ANK3, SYNE3, CYLD, SPOUT1, PPP1R12A, BCAR1, TUT7, TERF1, PSMA1, MAJIN, REST, SNW1, USP7, CACNG3, EVI5, VMA22, CENPU, RGPD4, VAMP4, CRBN, UBR5, BUB1B, ZSWIM8, RECQL4, CDC16, FOXJ1, CIC, MAPRE3, KLHL22, AHSA1, VRK3, INTS11, HASPIN, BAG6, PPP6R2, VIM, CDC14A, TRRAP, RAE1, FBXO5, PSMB3, ANAPC7, CDK4, SF3B3, YWHAH, BORA, KBTBD4, IKBKB, NEDD4, TBC1D9, TOPORS, RAI14, RNF126, TRAK2, PRKDC, CEP162, MCM2, GTF3C5, NR2C2, TRIOBP, JPH1, IRS2, FBF1, BRCA2, TP53BP1, DICER1, KIF2A, PPP6R3, CPAP, NEDD1, MAD2L1BP, KRAS, CALML5, STK3, ATG7, NRAS, PTK2, CEP128, CTNNB1, FBXO6, PLEKHA4, PEX3, GET4, MDM2, MPRIP, DYRK1B, CHFR, BRCA1, UBE2O, CEP104, KRABD3, PPP6C, KDM2B, DRICH1, DCTPP1, OCLN, LPL, CARD14, TUBG1, AP4M1, NEFM, NDUFA10, PASK, APP, RELCH, UPF1, CIRBP, NOS1AP, DBR1, CAPN2, FBXO45, ANKRD52, CNTROB, ZBTB1, KNSTRN, FEZ1, IFT43, UBE2I, BIN1, STK39, HSPA9, FBN2, EIF6, RACK1, RFX3, SREBF1, SLX1B, FLRT1, PPP2R2D, USP20, EGFR, PLK3, ATP7A, DYRK1A, TCF25, PPP1CC, MAGED1, PKMYT1, IDH2, KLHL21, EPS15, PPP6R1, AURKA, PSMA2, NDC80, TRIM47, SPATA18, PHLPP1, AKAP12, CDC25C, MYCBP2, MASTL, DCAF1, BUB1, ARHGEF2, PDE4D, CFAP20, MPLKIP, ITSN1, LRRK1, HNRNPF, MTMR3, USP15, EPS15L1, KRT8, PTHLH, SMC1A, ZRANB1, C9orf78, MIS18A, GTF3C3, KIF2C, TOP2A, PSMA7, MAPRE1, RAB35, MCM6, PPID, SLX4IP, NUAK1, ZC3H7A, ZNF71, CHEK2, NHSL2, RGS20, KLF4, PSMA5, CNTRL, MYC, USP13, TBX5, BTN1A1, RPTOR, PLK4, TSC1, AGTPBP1, TUFM, CSNK1A1, PSMA4, CTBP2, SATB2, TANK, PSMB7, TEPSIN, MCM5, MTOR, SUMO1, OSBPL6, CSN1S1, MUS81, PITPNA, STIM1, STAT3, HDAC2, NUP155, TMF1, RXRA, RAP1GAP, SCML1, FOXO3, HSPA4, STAG2, CSN2, ODF2, SNCA, WAC, ENTR1, SPAG9, JADE1, GORASP1, CCNF, MRPL55, TUBB3, FTL, TRIM36, DVL1, ARF6
